Paper: PMC8254245
Gene lists read by software from the paper's tables and supplementary files (Rummagene). Names were converted to human gene symbols, whatever the organism studied; row order is not kept.

Column: 12967_2021_Article_2948.nxml--Gene
Caption: one time point are highlighted in red in the plots and provided in Table **1**  Proteins displaying most affected binding to mRNA subsequent to MMS treatment0 hSignificant differential bindingZC3HAV1SND1HDLBPZC3H8SERBP1NSUN2RPSARPS3RPS10RPS14RPS26P11Sub-significantly increased bindingASCC3YTHDC2TRIM25GEMIN5
Genes (14): ASCC3, GEMIN5, HDLBP, NSUN2, RPS10, RPS14, RPS3, RPSA, SERBP1, SND1, TRIM25, YTHDC2, ZC3H8, ZC3HAV1

Column: 12967_2021_2948_MOESM4_ESM.xlsx-Ark1-Ensembl_Gene_ID
Caption: various time points after MMS treatment, we adapted a previously published UV cross-linking protocol [**4**]  Additional file 4: Table S1. Results from SILAC analysis of RBPs after MMS treatment
Genes (312): AARS2, ACO1, ADAR, AHNAK, AKAP1, AKAP8, AKAP8L, ALYREF, ANKHD1, API5, APOBEC3B, APOBEC3D, AQR, ASCC3, ATXN2, ATXN2L, BMS1, CAPRIN1, CASC3, CCAR2, CCDC124, CEBPZ, CELF1, CELF2, CHERP, CHTOP, CIRBP, CKAP4, CNBP, CPEB1, CPEB4, CSDE1, CSTF2, CSTF2T, DAZAP1, DDX1, DDX21, DDX3X, DDX4, DDX5, DHX29, DHX30, DHX36, DHX9, DSP, EEF1G, EEF2, EIF2S1, EIF3A, EIF3C, EIF3CL, EIF3D, EIF3G, EIF4A1, EIF4A3, EIF4B, EIF4G3, EIF4H, ELAVL1, ELAVL2, ELAVL4, ERAL1, ESRP1, ESRP2, EWSR1, FAM120A, FAM120C, FAM50A, FASN, FASTKD2, FASTKD4, FLNA, FNDC3A, FNDC3B, FUBP1, FUBP3, FUS, FXR1, FXR2, FYTTD1, G3BP1, GEMIN5, GIGYF2, GRSF1, HDLBP, HELZ2, HNRNPA0, HNRNPA1, HNRNPA1L2, HNRNPA2B1, HNRNPA3, HNRNPC, HNRNPCL1, HNRNPD, HNRNPDL, HNRNPF, HNRNPH1, HNRNPH2, HNRNPH3, HNRNPK, HNRNPL, HNRNPLL, HNRNPM, HNRNPR, HNRNPU, HNRNPUL1, HNRNPUL2, IGF2BP1, IGF2BP2, IGF2BP3, ILF2, ILF3, IREB2, KHDRBS1, KHSRP, KIF1C, KTN1, LARP1B, LARP4, LARP4B, LRPPRC, LRRC59, LSM4, LSM6, MAP4, MATR3, MBNL1, MBNL3, METTL16, MOV10, MRPL1, MRPL13, MRPL37, MRPS23, MRPS27, MSI1, MSI2, MTDH, MTPAP, MYBBP1A, NONO, NSUN2, NUCLEOLIN, NUDT21, NUFIP2, PA2G4, PABPC1, PABPC1L, PABPC3, PABPC4, PABPC4L, PABPC5, PABPN1, PARP12, PCBP1, PDCD11, PLEC, POLR2A, POLR2B, POLRMT, PPIA, PPIL4, PRKDC, PRRC2A, PSPC1, PTBP1, PTBP2, PTBP3, PTCD1, PTCD3, PUM1, PUM2, PURA, PURB, PURG, PWP2, R3HDM2, RALY, RBFOX1, RBFOX3, RBM10, RBM12, RBM12B, RBM14, RBM15, RBM15B, RBM19, RBM20, RBM22, RBM24, RBM28, RBM3, RBM38, RBM39, RBM42, RBM45, RBM47, RBM4B, RBM5, RBM6, RBM7, RBMS1, RBMS2, RBMS3, RBMX, RBMXL2, RC3H1, RC3H2, RPL14, RPL18, RPL18A, RPL22, RPL24, RPL30, RPL31, RPL4, RPL8, RPS10, RPS14, RPS2, RPS20, RPS26, RPS27A, RPS3, RPS5, RPS7, RPSA, RTN2, SAFB, SAFB2, SARNP, SEC61B, SECISBP2L, SERBP1, SF3A1, SF3A3, SF3B1, SF3B2, SF3B4, SFPQ, SLIRP, SND1, SNRPA, SNRPD3, SPEN, SQSTM1, SRBD1, SRRM2, SRRT, SRSF1, SRSF2, SRSF3, SRSF6, SRSF7, SRSF9, SSB, SSR1, STRAP, STRBP, SUGP2, SUMO2, SUMO3, SUPT6H, SYNCRIP, SYNE2, TARDBP, THRAP3, TIA1, TIAL1, TNPO1, TNPO2, TNRC6A, TRIM25, TRIM56, TRMT10C, TRNAU1AP, TSLIG3B, TUT4, TUT7, U2AF2, UBA52, UBAP2, UBAP2L, UBB, UBC, UNK, UPF1, URB1, USP10, UTP20, WDR33, WDR75, XPO5, XRCC5, XRCC6, XRN1, XRN2, YBX1, YBX2, YBX3, YTHDC2, YTHDF1, YTHDF2, YTHDF3, ZC3H11A, ZC3H14, ZC3H7A, ZC3H8, ZC3HAV1, ZFR, ZNF326, ZNFX1

Column: 12967_2021_2948_MOESM4_ESM.xlsx-Ark1-Gene_name
Caption: various time points after MMS treatment, we adapted a previously published UV cross-linking protocol [**4**]  Additional file 4: Table S1. Results from SILAC analysis of RBPs after MMS treatment
Genes (334): AARS2, ABCF1, ACO1, ADAR, AHNAK, AKAP1, AKAP8, AKAP8L, ALYREF, ANKHD1, API5, APOBEC3B, APOBEC3D, AQR, ASCC3, ATXN2, ATXN2L, BMS1, CAPRIN1, CASC3, CCAR2, CCDC124, CEBPZ, CELF1, CELF2, CHERP, CHTOP, CIRBP, CKAP4, CNBP, CPEB1, CPEB4, CSDE1, CSTF2, CSTF2T, DAZAP1, DDX1, DDX17, DDX21, DDX39B, DDX3X, DDX3Y, DDX4, DDX5, DHX29, DHX30, DHX36, DHX9, DSP, EEF1G, EEF2, EIF2S1, EIF3A, EIF3C, EIF3CL, EIF3D, EIF3G, EIF4A1, EIF4A3, EIF4B, EIF4G2, EIF4G3, EIF4H, ELAVL1, ELAVL2, ELAVL4, ERAL1, ESRP1, ESRP2, EWSR1, FAM120A, FAM120C, FAM50A, FASN, FASTKD2, FASTKD4, FLNA, FNDC3A, FNDC3B, FUBP1, FUBP3, FUS, FXR1, FXR2, FYTTD1, G3BP1, GEMIN5, GIGYF2, GRSF1, HDLBP, HELZ2, HNRNPA0, HNRNPA1, HNRNPA1L2, HNRNPA2B1, HNRNPA3, HNRNPAB, HNRNPC, HNRNPCL1, HNRNPD, HNRNPDL, HNRNPF, HNRNPH1, HNRNPH2, HNRNPH3, HNRNPK, HNRNPL, HNRNPLL, HNRNPM, HNRNPR, HNRNPU, HNRNPUL1, HNRNPUL2, IGF2BP1, IGF2BP2, IGF2BP3, ILF2, ILF3, IREB2, KHDRBS1, KHSRP, KIF1C, KTN1, LARP1, LARP1B, LARP4, LARP4B, LRPPRC, LRRC59, LSM14A, LSM4, LSM6, MAP4, MATR3, MBNL1, MBNL3, METTL16, MOV10, MRPL1, MRPL13, MRPL37, MRPS23, MRPS27, MSI1, MSI2, MTDH, MTPAP, MYBBP1A, NONO, NSUN2, NUCLEOLIN, NUDT21, NUFIP2, PA2G4, PABPC1, PABPC1L, PABPC1L2A, PABPC3, PABPC4, PABPC4L, PABPC5, PABPN1, PARP12, PCBP1, PDCD11, PEG10, PLEC, POLR2A, POLR2B, POLRMT, PPIA, PPIL4, PPP1R10, PRKDC, PRPF8, PRRC2A, PRRC2B, PRRC2C, PSPC1, PTBP1, PTBP2, PTBP3, PTCD1, PTCD3, PUF60, PUM1, PUM2, PURA, PURB, PURG, PWP2, R3HDM2, RALY, RBFOX1, RBFOX2, RBFOX3, RBM10, RBM12, RBM12B, RBM14, RBM15, RBM15B, RBM19, RBM20, RBM22, RBM24, RBM28, RBM3, RBM38, RBM39, RBM4, RBM42, RBM45, RBM47, RBM4B, RBM5, RBM6, RBM7, RBMS1, RBMS2, RBMS3, RBMX, RBMXL2, RC3H1, RC3H2, RPL14, RPL18, RPL18A, RPL22, RPL24, RPL30, RPL31, RPL4, RPL8, RPS10, RPS14, RPS2, RPS20, RPS26, RPS27A, RPS3, RPS5, RPS7, RPSA, RTN2, SAFB, SAFB2, SARNP, SEC61B, SECISBP2L, SERBP1, SF3A1, SF3A3, SF3B1, SF3B2, SF3B4, SFPQ, SLIRP, SND1, SNRPA, SNRPD3, SPEN, SQSTM1, SRBD1, SRRM2, SRRT, SRSF1, SRSF2, SRSF3, SRSF6, SRSF7, SRSF9, SSB, SSR1, STAU2, STRAP, STRBP, SUGP2, SUMO2, SUMO3, SUMO4, SUPT6H, SYNCRIP, SYNE2, TARDBP, THRAP3, TIA1, TIAL1, TNPO1, TNPO2, TNRC6A, TRIM25, TRIM56, TRMT10C, TRNAU1AP, TSLIG3A, TSLIG3B, TUT4, TUT7, U2AF2, UBA52, UBAP2, UBAP2L, UBB, UBC, UNK, UPF1, URB1, USP10, UTP20, WDR33, WDR75, XPO5, XRCC5, XRCC6, XRN1, XRN2, YBX1, YBX2, YBX3, YTHDC2, YTHDF1, YTHDF2, YTHDF3, ZC3H11A, ZC3H14, ZC3H7A, ZC3H7B, ZC3H8, ZC3HAV1, ZCCHC3, ZFR, ZNF326, ZNFX1
